Paper: PMC9277102
Gene lists read by software from the paper's tables and supplementary files (Rummagene). Names were converted to human gene symbols, whatever the organism studied; row order is not kept.

Column: DataSheet2.xlsx-TableS2-Unnamed_1; DataSheet2.xlsx-TableS3-Unnamed_1; DataSheet2.xlsx-TableS8-Unnamed_1
Caption: Click here for additional data file
Genes (8): MT-ND3 C2 MT-ATP8 MT-ATP6 MT-ND4 MT-ND2 MT-ND4L MT-ND1
